Gene lists read by software from the paper's tables and supplementary files (Rummagene). Names were converted to human gene symbols, whatever the organism studied; row order is not kept.

Genes (5): CDH1, PODXL, PTH1R, PTH2R, SIX2
Column: v1.xml-Table_2-Antibody

Paper: PMC12506767
